Paper: PMC8114939
Source: Rummagene, which extracts columns of genes from supplementary tables. Genes are given as human symbols even where the study used another organism, and not in the table's order.

Column: Table_2.xlsx-Sheet1-Unnamed_1
Caption: per sample (range, 1 to 22) in plasma ctDNA from 54 patients (65.85%) ( **Table S2**)  Click here for additional data file
Genes (87): ACACA, ACTB, AHNAK2, APC, ARID1A, BAP1, CCDC6, CCHCR1, CDH4, CDKN1A, CDKN2A, CELSR2, CMYA5, COX6A1, CR1, CREBBP, CTNNB1, DAZAP1, DHX32, DLC1, DSPP, EFCAB6, EGR1, EP300, ERBB2, FGFR3, FGFRL1, FOXA1, FOXQ1, H3C2, HPS6, HRAS, KCNB1, KDM6A, KMT2A, KMT2C, KRT8, KRTAP1-5, LIAT1, MAP3K9, MB21D2, MED12, MICAL2, MINDY3, MKI67, MTOR, MYC, NBPF10, NRG3, OR10Z1, OR4N5, OR4S1, PARD3, PBRM1, PCARE, PCDH12, PDE4DIP, PIK3CA, PNLIPRP2, PODXL, PRDM7, PROX1, PTCHD3, PTEN, PTH2, RALGPS1, RARS2, RB1, RBM47, RBM6, RETSAT, RRP12, SCAF11, SETD2, SLC35G6, SP8, TERT, TOPORS, TP53, TRPC6, VWF, ZBTB39, ZNF185, ZNF814, ZNF845, ZNF860, ZNF91

Column: Table_1.xlsx-Sheet1-Unnamed_1
Caption: patients (100%), with a median of 5 per sample (range, 1 to 18) ( **Table S1**)  Click here for additional data file
Genes (157): ABCC1, ACSS3, ACTB, AKAP13, AP3S1, APC, AQP7, ARID1A, ATF7IP, ATM, ATN1, ATP8A2, BAP1, BMPER, BRAF, C12orf43, C3, C3orf70, CACNA1E, CCDC6, CCN1, CDKN1A, CDKN2A, CDT1, CELSR2, CFAP184, CMYA5, CR1, CREBBP, CSNK2A1, CTNNB1, CUBN, CUL1, DCHS1, DHX32, DLC1, DNAAF8, DOK1, DSPP, EGFR, EGR1, EME2, EP300, ERBB2, ERBB3, ERCC2, ERICH6B, ETV4, FBXW7, FGFR3, FGFRL1, FKBPL, FOXA1, FOXQ1, FZD8, GLUD2, GNA13, GSDME, GUCY1A2, H3C2, HOXA1, HPS6, HRAS, KCNB1, KCNF1, KDM5C, KDM6A, KMT2A, KMT2C, KRAS, KRT8, KRTAP10-6, LCMT2, LIAT1, MAP3K9, MB21D2, MECOM, MED12, MICAL2, MINDY3, MROH2B, MSH6, MTOR, MUC13, MUC4, MUC6, NACA, NBPF10, NCOA4, NEFH, NF1, NRG3, NUDT11, NUP93, OR4N5, OR4S1, PBRM1, PCDH12, PCDHA10, PCF11, PCMTD1, PIK3CA, PIM1, PNKP, PODXL, PROX1, PTCHD3, PTEN, PTH2, QKI, RARS2, RB1, RBM6, RBP4, RETSAT, RHOA, RHOB, RRP12, SACK1H, SCAF11, SETD2, SKI, SLC35G5, SLC35G6, SP8, SPOP, SRPRB, STAG2, TAS2R3, TBC1D12, TERF2IP, TERT, TLL2, TOPORS, TP53, TRRAP, TTN, TTYH1, UNC5B, UPF3A, UTP23, VPS37B, VWF, XYLT2, ZBTB39, ZFAND2B, ZFHX3, ZFP36L2, ZNF175, ZNF185, ZNF516, ZNF608, ZNF626, ZNF799, ZNF814, ZNF845, ZNF91
